Paper: PMC3748067
Source: Rummagene, which extracts columns of genes from supplementary tables. Genes are given as human symbols even where the study used another organism, and not in the table's order.

Column: pone.0072337.s001.doc-0-Unnamed_0
Caption: Identified 28 genes containing heterozygous mutations shared among the four affected individuals by exome sequencing. (DOC)  Click here for additional data file
Genes (28): MYLK VWF UGDH IFITM5 EGFR WDR72 KRTAP9-8 AP3S1 ACSM2A NCOR1 NDUFV2 ITIH1 HSPA5 RTKN2 PKD1L1 MACC1 ZNF443 TRIM48 LYZL2 GRIP1 RWDD4 GNAQ ZNF676 BMS1 EPB41 FCGBP CCDC66 ZNF626
